Paper: PMC2978341
Source: Rummagene, which extracts columns of genes from supplementary tables. Genes are given as human symbols even where the study used another organism, and not in the table's order.

Column: gkq557.nxml--Gene; gkq557.nxml--5_UTR; supp_gkq557_Table_S1.doc-0-Candidate
Caption: these three sequences include significantly more cytosines than did those that folded into G-quadruplexes (**Table 5**)  Primary sequence and secondary structure analysis of in vitro PG4sEBAG9FZD2BARHL1NCAM2THRAAASDHPPTTNFSF12TNFSF12 C/AMAP3K11MAP3K11 C/ADOC2BDOC2B C/A
Genes (9): DOC2B NCAM2 THRA EBAG9 FZD2 AASDHPPT TNFSF12 MAP3K11 BARHL1
